Paper: PMC8776708 (part 2 of 2)
Gene lists read by software from the paper's tables and supplementary files (Rummagene). Names were converted to human gene symbols, whatever the organism studied; row order is not kept.

Column: Table2.xlsx-young_subpopulation4b-Unnamed_5
Caption: Click here for additional data file
Genes (251): PTMA SNAI1 CABCOCO1 SRPX TMEM176B HOXC6 ID1 FADS1 AOPEP SEMA3G TXNIP RSBN1L COL11A1 BEX4 LUM SERTAD4 BTG2 EID1 IER2 PTN HMGN1 TRPS1 CCN1 TECR EGR2 JAM2 NRP2 LDOC1 MEIS2 PEBP1 KREMEN1 SAP18 HSPB1 GPM6B NICOL1 TMEM176A MDK GASK1B SFRP1 LIMCH1 CRABP1 PLEKHH2 RNASET2 GPC1 APCDD1 RSRP1 CLEC14A DDIT4 TNC PRELP PCSK1N ASPN TSHZ3 HMGB1 ASIP SYTL2 MT1X HSP90AB1 PFN2 LGALS3BP F13A1 ITM2C HLA-A PCDH7 CCK F3 FMOD PLPP1 MAMDC2 SVIP RSPO4 MAGED2 NDNF RASL11B COL24A1 S1PR1 FZD1 COLEC12 TEAD1 TPM2 MFAP4 TRPM3 FAM3C DUSP10 MRPS6 ZFP36 EDNRA TTC3 MME FGF13 RGS16 CIRBP CALM2 PPIG AKAP9 ARHGAP15 MAST4 GPC3 SSPN OGN TMEM97 PALLD TMEM204 SLC51A BHLHE41 ADAMTS9 PSME1 RHPN1 SLITRK6 MAFB PLXDC1 IGF1 NUCKS1 DIO2 IGFBP7 ARL4A BEX5 H1-0 JUNB SULT1A1 HMGN2 LRRC17 CMTM7 EDIL3 PPP1R14A CARD16 GADD45B COX20 IGFBP5 MARCKS ABCA8 CYP1B1 PLPP5 DKK3 NAP1L1 PPIA GRP PTPRD RHOJ PDE1A KLF10 SMAD1 PTH1R HLA-C SLC40A1 NR2F1 TSC22D1 CAMK2B TMEM59 ZRANB2 GAP43 RERG MAB21L2 PDIA3 CCDC68 TBX15 FOS HSP90AA1 LAPTM4A VEGFD NDUFC2 FUS TNNC1 A1BG SUMO3 POSTN DPT TMX2 PRSS23 TPBG B3GAT2 NCAM1 TNN SELENOP FIBIN MXRA5 MT1F CHD9 PPP1R3E RGN EMID1 PCOLCE CXCR4 CPNE5 SLC22A16 CADM2 F2R RASD1 PTK7 HSPA1A ABCA6 LTBP2 ATP1B1 VAMP2 CHADL CDK2AP2 HSPA1B MLLT11 RNF24 BCHE MKX EMP2 COCH DUSP1 OCIAD1 HAPLN1 ITM2B JUN PGRMC1 PTGER3 GADD45G TPI1 DEGS1 DKK2 CHN1 NECAB1 RHOB KIAA0040 TNMD SH3KBP1 SPRY1 SPARCL1 PTGDS TCF4 GABARAPL2 GULP1 MEOX2 GCHFR HLA-B NTM RUNX1T1 LOXL1 TCEAL2 TRIB2 FN1 UBC ZC2HC1C SERPINE2 TSC22D3 THY1 ADAMTS6 ENHO HSPA2 SYNGR1 PGF ISG20 DIRAS3 KIF21A SKP1 PRXL2A NSD3

Column: Table2.xlsx-old_population1-Unnamed_5
Caption: Click here for additional data file
Genes (480): IL17D MTSS1 VCAN SLC39A14 NENF FKBP8 MXRA8 HRCT1 MYL6 MZT2B CLEC3B CD248 TCF7L2 RAB32 CHIC2 TBC1D12 CAVIN1 S100A4 VASN CELF2 SMAD3 SSC5D POLD4 PXN MTCH1 TSPAN8 S100A13 SVEP1 RRAGC AHNAK CTHRC1 C1orf21 ACTB TMEM237 HAS1 GYPC ADI1 UBE2B CCDC107 CPB1 GUK1 ANGPTL1 SMOC2 MEDAG TSPAN4 SLPI TUBA1B VGLL3 CSTB HSD11B1 AEBP1 CSF1 SLC3A2 SCAMP2 PCBD1 C1QTNF2 ADAM33 HEXB PRG4 NUPR1 ITGBL1 CD34 TAF1D FBLN7 GOLIM4 MID1IP1 H2AJ GPX4 GPNMB ANG LDAF1 FABP3 S100A10 LRRN4CL SUN2 CLIC1 CAPS SCARA5 TPM1 PXDC1 HTRA3 METRNL APRT RAB3IL1 GFRA1 UGDH RHOA LTBP2 BSG GNAI2 ADAMTS5 SP5 DCN CTSK CACYBP PAMR1 PLIN2 ADAM15 ELANE MGP IGFBP6 TUBA1A IGFBP5 SH3BGRL3 ADM CD99 DBI AUP1 PLXDC2 TMSB10 ATF4 LUM TPM4 LSP1 PGLS POLR2L MAF1 PAK3 IL18 ANGPTL5 MAFF LIMA1 ITGA5 CYP4B1 SPOCK1 ITGB1BP1 TAGLN2 NNMT PIM1 HSPB8 KLHL21 PINK1 CAPG CD59 SWAP70 ACKR4 ACTG1 TRIP10 LAMTOR2 SOCS1 TGFB1I1 ABCC9 PLAC9 MAP1A STXBP6 AXL NTAN1 FAM180B FTL RAI2 TCN2 ACTR3 ACKR3 DEXI CAB39L KLF6 TNXB GNB2 GLRB NTRK2 TRIO ANXA4 CD68 ERF HINT1 MFAP4 MAP7D1 SLC43A3 PLD3 ST3GAL5 ADAM9 XPNPEP2 CBR3 TNFAIP2 MAP3K8 AVPI1 LGALS3 CA12 COX5A AGTRAP FBN1 ANXA2 NPEPPS GABARAPL1 ADA MMP14 MYC CHRDL1 LARP6 RNH1 PFN1 CYBRD1 SPAG9 ILK ANGPTL2 THBS1 FBLN2 CYC1 PDGFD FHL2 EFHD2 ZYX REXO2 HDAC7 MGST1 LRRC2 CD276 NPDC1 SLC35F6 TUBB PPP1R18 CBR1 ITGB5 ATOH8 EEIG1 MFAP5 ARF6 TLE5 PDPN ENO1 SIRT2 EPN1 SVBP YWHAH CCN5 TRIOBP POLR2E ARHGDIA EHD4 MVP MSX1 DUSP22 LTBP4 SESTD1 CD151 BST1 SERPINF1 RNF130 MYADM RENBP BIN1 ATP6V1F ORAI3 S100A11 BBC3 SH3PXD2B CARHSP1 RETREG1 WEE1 SPON2 PLCD3 LAMTOR1 KDSR SLC25A4 RAMP2 UCHL1 DCTN2 CMTM3 ABL2 NINJ2 KDM7A SCARA3 SOD3 HSD3B7 ADD3 NTN4 TIMP2 PLBD2 PCOLCE2 CRYL1 C6orf132 PTGIS FEZ1 TMSB4X SNCA S100A6 OAF NIBAN1 EMP3 HSPH1 IL20RB SH3GL1 MMP2 LGR4 SGK1 YWHAQ AHNAK2 SERTAD1 FCGRT TUBB4B VSIR DKK1 ZFAND2A GSN EGLN2 GPX3 TNMD CTSF FTH1 SSBP4 DHRS3 LGR5 ISLR ATP6V0E2 CYB5R3 RTN3 UPP1 PDLIM7 MARCHF2 GLRX GLIPR2 BLOC1S1 PAQR3 HYCC1 IGSF10 RHOB FBLN1 DLGAP4 ARPC2 PLAAT3 MPG ZNF385A RPL22L1 ATF3 GUSB BASP1 FSTL3 OAZ1 RHEB PI16 RBPJ LAMTOR4 MRPL18 PPP2R1A PDE4DIP PPP2R2A FGFBP2 CST3 YBX3 CP CILP CREB5 PTTG1IP ADAMTSL4 C1QTNF3 SNX9 FSTL1 PALM GFPT2 ALDOA OSR2 SDCBP CORO1B HSPA12B PDLIM5 OLFML3 MAP1LC3B LTBP1 LOX CPVL CLU SNX21 ATP6V0B TIMP3 CPE CLTB HPGD PLS3 CRYAB DEFB1 NDFIP1 ECM1 PIGT IFRD1 AP3S1 PDLIM1 NDRG1 GSTP1 GDF15 NPC2 TUBB6 TRIM25 LIMS2 BLVRB ZNF622 EMILIN2 OPTN ALDH3A2 LRP10 THBS2 MATN4 UAP1 ROBO3 PPL GALNT16 BAZ1A TAFA5 CLDN11 TXNL4A RGS10 NOVA1 CFD OMD ADGRD1 FAXDC2 RRAS LVRN VAT1 SLC25A5 TUBA1C LRRC8A SH3BP5 MAP2K3 BAG3 PMP22 NT5E ADH1B CRIP1 BAG1 SMS UBR4 ZDHHC12 LMCD1 GPRC5A MGAT1 EEA1 QPCT FGFR1 ACAT1 SLC29A1 SERTAD2 MCUB SMURF2 CD55 JTB HSPB2 CDV3 MIEN1 HINT2 PDGFRL KRAS KLF4 UBXN1 XG YBX1 DDAH2 MPST RALY TMBIM1 DBN1 AMD1 PPP1R14B DYNLL1 SLITRK4 GALNT15 DPP4 C15orf61 CD70 COL12A1 SEMA3C UTRN CAPN2 CADM3 PCSK5 HIGD2A SERF2 YWHAG AGAP1 TGFBR3 CLIP1 SEMA3E SFRP4 RTN4 MAP1B PTGES ZNF524 GYG1 PAPLN GRN AOX1

Column: Table2.xlsx-old_population2-Unnamed_5
Caption: Click here for additional data file
Genes (1301): GTF2H5 MTPN TRAM2 BANF1 METTL26 PPIH ATP5F1E FNDC4 SUGCT FKBP3 CFLAR PHLDA1 CCDC25 DAD1 CEP126 LYPLAL1 VPS36 PEBP4 TRPS1 SNRPF SH3D19 ARSG PSMD8 ZNF521 GUK1 COL5A1 HDDC2 TNC PCNP DYNLRB1 MEF2C CRABP2 RTL8C CAVIN3 A1BG TMEM160 LIX1L RHOJ COMMD8 OGFRL1 MANF PLD3 P4HA2 SUMO1 CPXM2 DDX46 PPT1 ANTXR1 GAS1 OS9 EMP1 LAMC3 TMEM258 MRFAP1 SRP9 POLR2C CCND1 ARPC4 SRPX GOPC UFSP2 CCDC107 FKBP7 RBM3 NME4 PTH1R CDC123 SCOC NKTR CAV1 HOOK3 TWSG1 MDFI COPS8 FKBP1A TNFRSF19 RRBP1 PAIP2 EMC7 XXYLT1 ABHD2 LOX NCOA4 ANXA5 TMEM119 DSTN PDIA4 IFT22 DUSP1 LSM7 TMEM179B CREB3L2 GTF3A CRISPLD2 MAP7D3 TSN ROBO1 EZR ZCCHC7 GREM2 EFNA5 PRMT2 ECM1 CLEC2B FARP1 POLR2G FUCA2 RSPO1 TNNC1 CRLS1 MORF4L1 DCTN6 FAM229B PNISR MYL12A PHPT1 EAPP YIF1B ISM1 FMOD COL15A1 TLE4 HMGN2 PSMD1 ARF4 ERP44 SF3B2 CDC14B TCEA1 SMARCD2 DDB2 SHISAL1 TMED3 SNRNP40 SFRP2 CFAP300 SSPN AP1S2 KANK2 MSRB2 S100A3 FHL1 UQCRQ CHD9 CIBAR1 TCEAL4 DMAC1 FNDC1 SELENBP1 ATP5PF LSAMP PARK7 NDUFA1 NDUFB3 ZFYVE21 ASAH1 PPIB NFIX GHITM ZMYND8 CBX1 LIMCH1 RECK OST4 FOS AXIN2 IL16 ARF5 SCARF2 GINM1 RABAC1 CCZ1 NELL2 H1-0 MFGE8 ANKH COL23A1 MYO10 HSD17B12 OLA1 TRIP6 TMEM14A ACVR2A CTSO ACTR2 TMEM147 MRPL20 LRRC15 CDC50A PYCR2 WDR83OS LBH PTK7 NTAN1 SMIM29 UQCR10 NICOL1 FST ID1 ROCK2 CNTN1 PJA2 TRAM1 DCTD FRMD4B CGNL1 ZKSCAN1 CAV2 MRPL23 FKBP10 NDUFB7 THYN1 PHACTR3 NSRP1 SGCG BAIAP2 COL4A1 P4HA1 CD109 CSRP2 MRPS21 DDX24 TIMCC UQCC2 SMAP1 FKBP9 BEX3 TCEAL3 PSMB1 STEAP2 ARPC5 TGFBI CAP1 XPC CTSZ MYDGF CALU NME3 NFATC4 COMMD2 SPG21 SOSTDC1 CDC42EP3 TMEM98 CASP1 YWHAQ CHMP2A DAZAP2 PBX3 PROS1 GNPDA2 HMG20B DCXR ABCA5 RSF1 PYURF COX7A2 RPL39L BLVRB DGCR6 EBPL MCEE HOXA10 PHF20L1 DGUOK BCAP29 LEPROT STK32C EXOSC7 SF3B5 TIMM8B DYRK4 LAMTOR5 PDHB SCARB2 NR4A1 LDLRAD4 COX6C GGPS1 OLFM2 MTLN CCDC91 SGCD DNPH1 ATRAID SYTL2 PAPPA ARLN INHBB SVIL DAAM2 ENHO TMED9 CD81 PRXL2C VPS29 TNFRSF11B CDH13 CYTH3 RAB7A LGALS3BP ZFP36 VMA22 ARL1 ENY2 IFI35 COX11 C11orf58 CTSH NDUFS4 RAPH1 TCTN3 CZIB AKR1C3 F10 ATP6V1E1 SLC39A13 TIMP1 PLP1 FAH LONRF1 PWP1 RCAN2 HEXA CTNNB1 NDUFAF8 LPAR1 SGCA CIB1 KDELR3 MXD4 TMEM52 MED4 CNIH1 YAP1 ERH THOC7 VDAC3 SELENOS TMEM126A ANAPC16 TMEM106B NIT2 SIGIRR GADD45GIP1 ISG15 PARVA ABI2 BGN MARVELD1 COL13A1 THBS4 NTM PRKAR1A PFN2 SHISA4 SYNGR1 PLEC COL4A2 COLEC12 LSM5 MRPL3 IFI6 SPPL2A FKBP2 GPR176 CYB5R3 PSMC3 SNX6 PRDX4 ENPP1 ARSD HSD17B10 MORN2 ATP5MK MT-ND5 MRPL55 MRPS22 SNRPD1 EDN3 RGS3 NFIC TAGLN2 MAN1A2 SYPL1 RNF7 IK BBLN COA3 ITFG1 MRPL40 MRPS14 PDGFRA GLDN HACD3 ATP5MC1 OGFOD3 CD44 NDUFS8 PSMB6 CYSTM1 DAP CDH11 RND3 PIP4P2 SPATC1L GTF2I HSPB1 UFD1 NAA10 REEP3 JCAD MLLT3 AK3 TGFB1 ZEB1 CNN3 MYH10 GPX7 ATP5IF1 SNAP23 COX8A CATSPERZ CNBP TP53I13 CHD6 ROBO2 SELENOM FN1 TAX1BP1 NME1 RNF175 SERPINH1 CFAP97 PDZRN3 SFT2D1 GPSM2 TSPO PSMA1 CMTM3 NDUFC1 TMEM205 KLF13 F2R GOLGA2 PSMA7 TPPP3 MCOLN3 IGFBP7 RNASEH2C YIPF5 DUSP6 HMGN3 ITPA MT-ND2 MRPL57 GOLGA7 NREP ARHGAP18 NEDD8 TCIM OAT SAR1A TTR NDUFB2 LSM6 VKORC1 ATXN1 NUCB2 SCFD1 TMEM9 SPARC TALDO1 P3H4 FKBP11 PERP UBL5 SEC61G CDC42 COX7A2L DERL2 RGS2 CAPZB C19orf53 ASIP PSME2 HMGB1 NKD2 HLA-A CCPG1 TCF4 SDF2L1 C1orf198 EFEMP2 GPX8 WIPF1 IFI44 RPA1 ARL2BP COPS4 NT5C3B RSRC1 LOXL1 REV3L MMADHC HM13 ARPC3 SOCS2 TBCB MAGED1 COMMD3 PRKAG1 BABAM2 ARHGAP29 RPL26L1 SEMA5A UFL1 KRT10 HMGN1 ARL2 DDAH1 COL6A3 ARPC1B CD63 MEOX2 PFDN1 BRI3 HIBADH SULF2 CHCHD2 TMT1A PSMC1 WASHC4 ATP5F1C RILPL2 MEAF6 STMP1 HDAC9 MT-CO2 ADH5 ITGB1 ECHS1 CISD3 ACTN4 DPYSL2 PDAP1 ANO6 WIF1 PIN4 SNU13 COMP COX5B RNF181 NUDT1 IAH1 CSGALNACT2 BUD23 KRTCAP2 CSTB RBFOX2 FGFR2 FHL3 AGPAT2 ST3GAL4 UQCRC1 SPCS2 BORCS7 MAGEH1 RBX1 TMEM126B CCN2 GALNT16 NDUFB6 GLT8D2 CCN1 OSTC ATP5MF SDHAF2 C1orf122 PRRC1 MAP1LC3A TMX4 CKAP4 RALBP1 SLC44A1 SRPRB IARS2 NDUFS3 PPCS LOXL2 NDUFA13 WLS MEF2A ARL16 ATP6V1G1 PGK1 TMEM59 COX7A1 HACD4 VPS25 NDUFB5 SGCB PLPP3 MIB1 CLEC2A COX6B1 PSMC5 ATOX1 ZRANB2 HIGD1A PRR5 MMP2 P3H1 ZBTB20 C11orf24 CHURC1 SDHD TMEM87A NDUFB11 CCSER2 ACP1 POSTN AHNAK RTF2 ANAPC11 DMPK ZNHIT1 WWTR1 SNF8 GAA LAMTOR3 FAM114A1 EMID1 F13A1 EPHB6 THBS1 TMEM42 MT-CYB TM9SF3 AKR7A2 BMERB1 EI24 SUMO3 CHMP3 AIMP1 LAMB2 PPFIBP1 ENTPD1 CPE SRPK2 FXYD1 AIDA PHACTR2 PSMB5 RO60 TFPI2 MRPL33 RTL8B FSCN1 SKIC8 TSC22D1 C22orf39 SMIM19 ALDH9A1 RAB1A R3HCC1 CERCAM CD164 REEP5 FIBIN SDHC RPS27L CIRSR COL8A2 MBNL1 SLIT2 MRPL43 RIN2 TMTC2 APCDD1 DCTN3 TMEM167A SEC61B CRELD2 PLXNB2 YIF1A RAB11A CHCHD10 RASL11B COMMD1 UBE4B ID2 GSTA4 TSNAX ZC3H6 CNPY4 NFU1 ANGPTL5 ENG IFFO1 C1D ARMCX3 OLFM1 NUDCD2 SKP1 FRMD6 CTSC MT-ND1 NRDC PRRX2 PAM PDZD11 WNT16 METTL23 MLEC THBD AEBP1 SERPINE1 ACTB APLP2 C1QTNF3 ATP5F1B PEMT ARRDC3 ISLR PRDX3 IL11RA SOD1 PLAGL1 ROR2 KDELR2 GNAI1 MRPL51 MRC2 SEC23A ATRX PODNL1 NOL7 ARL3 SAR1B EBAG9 TSC22D3 FEZ2 CTSK COPZ2 CLTC CD99 TMEM109 TMED2 STMN2 ARFGAP3 ANPEP CLEC12A CBY1 CUTA ZNF292 DHRS7 NDUFAF3 RNF24 ETFA PLXDC2 SPTSSA ANKRD12 P4HB PDGFC SCAND1 PBX1 LAPTM4A CLEC11A STEAP1 MAMDC2 IFT57 VCAN ERLEC1 EMC4 HSP90B1 OTULINL MFAP2 RAB11B RCN3 CKB HNRNPR PLEKHA5 DNAJC21 COL6A2 NDUFS5 SFXN3 GAS6 AK1 ATP6V0E1 PMP22 PTN EDF1 SLIT3 MGST3 TWIST2 CHMP2B MRPL34 SMARCE1 TMEM208 NELFE RAB11FIP2 STC2 CDKN2C TIMP2 SPATS2L GRAMD2B UFM1 SERINC1 CAPZA1 VDAC1 COL18A1 DPM1 CYP26B1 ARMCX6 ZNF704 DKK3 MDK EVA1B AURKAIP1 PMEPA1 PREX2 ATL3 SMOC2 COA5 ZMAT3 PTGDS DKK2 CAST LMAN1 COL1A2 PLTP RHOC PPIG CIMAP1B HNRNPK ANP32A MASP1 CHST14 IGFBP4 ELN MT-ATP6 MYLK COL16A1 NAA20 UBE2V2 TECR EMX2 DYNLT3 DEGS1 LUM BAX NDN CALR PPP2R2B SEC62 SNX7 SLC66A3 RARS2 NAP1L1 GSTO1 STMN1 TMEM192 PNKD SMPDL3A ELOB DYNLT1 GLOD4 PSMB4 MAGED2 SNAI1 SNRPB2 BNIP3L FAM3C AGT SLC2A3 MSRB3 C12orf75 LEPR TGOLN2 GABARAPL2 IDH3G SF3B6 PACSIN3 COPE ITGAE IRS2 VAMP2 ESYT2 LSM3 AOPEP DARS1 TMEM50B MTDH FTO PRNP AQP1 POLR2L LY6E MARCKS FAAP20 PDLIM2 AKIP1 NRBP1 PSMD7 NDUFA8 MYO1B LRRFIP2 ANXA2 PGRMC1 PSMB3 DUSP4 QPCT RHOB SELENOW AP2M1 TLE1 THUMPD1 CYBA CRIM1 POLR2I EIF6 COL3A1 IFI27 MYO1D RGCC FZD1 CORIN MICOS10 TOM1 FAM50A SH3BGRL CYP20A1 IMPACT MT-CO1 HEXB ENO1 GET3 RER1 CFL1 PPDPF CAPZA2 ERCC1 PEBP1 PDCD6 MYL12B SMPD1 RCN1 CAPG DUT ANAPC10 C2orf76 LYPLA1 SKI PGAM1 PDIA6 MRPL22 MMP23B ATP5PD LAMA2 B4GALT2 RNF13 HLF LRPAP1 PLP2 ZC3H13 KCTD12 LSM1 DPP7 QSOX1 TTC3 RHBDD2 GLO1 COA1 PLOD1 SRP14 GPX1 EID1 NLRP1 AP2S1 MDH1 TMED10 STX8 AHR TSR2 BASP1 SNRNP25 CWC15 PTGER2 WASL TRMT112 FAM20C PPA2 NDUFAF2 ZFAND2B THRAP3 TMCO1 ALG5 ALDH7A1 BDH2 CD9 HPF1 MESD PSAP ACTN1 ACTR10 PRSS12 KCNK2 BST2 STAU2 COPZ1 ATOH8 SEC22C SNAPIN OCIAD1 MYL6 TXNDC9 XRCC5 HTRA1 HCFC1R1 COXFA4 PDCD10 MT-CO3 MICOS13 RAB18 SPCS1 RGS16 APP TMEM203 B2M ZFTRAF1 CCDC186 ETFB MT1X SNRPD3 DPM3 SH3YL1 DIO2 CTSB TMEM123 LSM4 NINJ1 SERP2 FAM107A RNF115 NDUFA6 TRDN SARAF C5orf15 ITM2C PTEN TRIAP1 COX16 GAPDH AP2A2 RPN2 MKKS KIAA0930 ATP5MJ ALDH3A1 TNPO1 TMEM204 AIG1 PDIA3 HSPA2 SSR4 PHIP PFDN4 GADD45B BAD ZNF608 FLNA NOP10 RDX GNG11 CRIP1 GLMP LAMP1 NRN1 CASP7 NKD1 SPRY1 SERPINE2 CSNK1A1 XRN2 PSMA4 SEMA3D XG IKBIP MRPL52 PSMA3 MPC1 PPIC NDUFC2 EIF4G2 CETN2 S100A16 NOL3 YWHAB BCAP31 COL14A1 DHX29 TYMP ACADVL CMPK1 SRSF11 KRCC1 NDUFB10 ZBTB47 MTSS2 LRMDA CAT ZFAND6 NAAA ARHGAP12 CHMP5 ZNHIT6 MOXD1 SSBP1 BICC1 ZFP36L1 NCKAP5 MT1E STAT1 ATP6AP2 CANX WDR41 SSR1 NBL1 NDUFA12 LMNA H3-3A RAB2A HTATIP2 FNTA MEGF6 POMP GNAS LGALS1 HDAC2 TPBG ARL5A RCN2 DRAP1 SMIM7 ATP5PB CTSD TPM2 PRELP LAMB1 UBXN4 IDH2 DST SUCLG2 PLGRKT ATP5MC3 AMZ2 PARL COPS6 ZCRB1 CLU PDGFRB DTD1 CPPED1 ECM2 DIRAS3 POLR2K EIF4E2 SPATA18 HEBP2 TTC39C MXRA5 SLC17A5 CEP15 TMED4 UNC50 KNOP1 PLPP1 TRAPPC1 MOB3B SERTAD4 CALCOCO2 ISCU ANXA4 FBN1 MYO1C NTN1 PRDX2 KLF2 ARL6IP5 ATP6AP1 SEC31A MIF EXTL2 ITPRIPL2 TMEM14C PCSK1N CYB5R1 TMEM230 CALM2 CCBE1 HABP4 SLC47A2 SRI PKM MPC2 AHRR DNAJC15 MAN1A1 TXNDC17 ITGB5 SRRM1 ADAMTS2 ITIH5 TMEM45A GRIA3 TUBB2A FXYD5 HP1BP3 SRP72 RSU1 SEC13 OSR1 BRK1 ECH1 TPM4 CPQ NDUFA5 COL6A1 GLT8D1 HSBP1 EPHX1 DNAJB14 NUCKS1 ANXA7 NDUFS6 HDLBP MRPS7 COL1A1 DUSP23 TPI1 CPNE3 MOCS2 PIGC SDHB NIPSNAP2 POGLUT3 PARVB CES1 TWIST1 SMARCA2 ENAH CD46 ARF1 COPS7A ING4 VPS28 SPARCL1 WBP4 NFATC2 ABI3BP ANXA1 ITM2B MUC12 SCP2 RRAGA MRGPRF TCEAL8 BOC PYCR1 RAB31 CAPNS1 COL5A2 DPYSL3 PPIE UFC1 PMAIP1 PMVK TAX1BP3 HOXB2 CRIP2 CD302 BET1 SBDS MRPL41 FAM204A PTBP2 SERF2 HSPB3 SLC2A4RG SSB MAP4 HSPB7 ADIRF ECHDC2 N4BP2L2 SEC63 PCMT1 COPS9 TM9SF2 MGST2

Column: Table2.xlsx-old_population3-Unnamed_5
Caption: Click here for additional data file
Genes (427): RPS4X RPL32 IGF2 RPL18A HSPD1 RPS18 PPP1R15B GTF2B POLR1F RPS8 ETS2 BST2 MGP RPL3 CCNL1 RPS15A ERRFI1 GADD45A APOL3 RPL4 MT-CYB RPS6 ABCA10 APOC1 MYLIP SRSF3 HSPH1 SLIT2 ZNF703 ZC3HAV1 LGALS3BP COL4A2 YME1L1 COMMD6 MT-ND4L IFI16 ABCA9 SELENOK IFITM1 TMEM176B KDM6B RPL26 EIF4A3 NOP53 PHLDA1 NR4A2 PLSCR1 HLA-DRB1 TIFA ZFAND5 IGFBP3 PTTG1 HMGA1 MAP1LC3A IER3 FMO1 HLA-DRB5 PLAAT4 RPS23 RPS3A RPS2 FGF7 UGCG EEF1B2 SLC2A3 CXCL2 LMO4 TCIM ZFP36 PLA2G2A RPL15 RPS10 SAT1 MT1A BRD2 TIPARP ARC RPL24 RPS20 FABP5 LIFR RPL14 ZNF331 WTAP RPS13 GDF10 RPL36AL H2AX GADD45B PPDPFL HLA-F HAS2 ARL5B NRP1 UBB ZFP36L1 APOD SRPX RPL11 C1S PPP1R10 RPL5 EIF4A2 NABP1 KCNE4 NNMT OSMR RPSA2 CD40 BTG1 NFIA RPL41 SAP18 NFKBIE SCML1 VCAM1 NACA RPS19 CIRBP NBEAL1 RPL10 EEF1D CEBPB RPL17 SELENOP RSRP1 RPL8 DDX3X RPL21 CYP1B1 EPS8 PFDN5 TOP1 NFE2L2 HNRNPU ARL4D DNTTIP2 NOLC1 FOSB NFKBIA GLA MT-ND3 RRAD RPS25 EPHX1 RPL7A TXNIP RPL23 LAMB1 SFPQ NFKB1 RBMX EFEMP1 DDX5 SNAI2 ITM2C NFIB TSPYL2 LSP1 DDIT4 RPL37A STMN2 HNRNPA1 RPL19 HSP90AB1 PTGIR MCL1 NOP16 RPL13 CH25H RPS21 CKS2 RPL36A ADAMTS1 ZBTB21 CCDC80 ID4 THAP2 GGT5 DNAJB1 EIF1 PLEKHA4 FOSL1 PTN ABCA8 PSME1 RPS29 SPSB1 IGF1 LDHA RPL29 PCDH9 SIK1 RPL23A BCL3 FBL TSHZ2 MAT2A NDRG2 SPARCL1 RPLP0 RGS2 PTGS2 NFKB2 HSPA8 TXN KPNA2 MRPS6 CDKN1A COL4A1 WSB1 ENPP2 ADAMTS4 RPL9 EIF4B NAP1L1 FOS SLC25A33 LAPTM4A MYOC RPL27A FILIP1L TOMM7 LHFPL6 VEGFA IL11RA ICAM4 IL6 PTGDS CCL19 APOE CXCL12 FAU COLEC12 RPS24 IER2 MT-ND1 PPP1R15A TPT1 MT-CO1 RPS16 HERPUD1 ELL2 H3-3B TNFAIP3 RPL12 CEBPD TMEM176A STMN1 RGS16 RPL13A MT-CO2 H2AZ1 ITM2A CD74 CCDC146 HLA-B MEIS2 RPLP2 CXCL1 PABPC1 HSP90AA1 EIF4A1 RPLP1 EML4 ICAM1 HLA-E BTG2 MAFB CSRNP1 HSPA1B SYCE1L SLC25A44 ZC3H12A HEXIM1 CYCS PLP1 COL15A1 HNRNPA2B1 B4GALT1 NPM1 EPAS1 EBF1 RPL10A CIMAP1B CYGB ADH1B F3 CTSC EGR1 CHD1 SRSF7 LAMA4 PLAUR RPS15 TPM2 SCG5 RPS27A JUN SGCE EIF3L RPL30 MT1M RPS14 ARL6IP1 DNAJA1 HNRNPA1L2 HSPA1A HNRNPH1 PTGER3 FLT3LG HES4 RPL39 ABCA6 TMEM100 TNFSF13B MT-ND2 UBE2D1 TXLNG C11orf96 IFITM2 RASD1 RPL31 BTG3 HES1 MT-CO3 RPS27 HNRNPA0 GLUL RPSA RNF24 IL1R1 ARID5B RPL35A PSME2 RPS26 SLFN11 HNRNPH3 TYMP PHGDH RPL22 NFIL3 RPL18 RPS5 AMD1 VMP1 MAFF RPL27 NUCLEOLIN MYCBP2 ANGPTL4 BIRC3 UBE2S C3 PNRC1 RPL28 MT-ATP6 GPC3 SOCS3 JUNB RPL7 CNTFR TIPIN PLK2 HLA-A RPL36 LDB2 PRRX1 RPL35 PSMB9 FAM241A B2M RPS12 IGFBP7 RACK1 RBM8A MT-ND4 SH3KBP1 RPS3 RSL1D1 CFH CCL2 TNFSF10 RPS28 GEM ARHGDIB PDK4 NAMPT HSPE1 CXCL3 IRF1 C7 EIF5 NR4A3 RPS9 SFRP1 DAB2 NFKBIZ MYC RPL34 SOD2 KLF10 RPL38 MARCKSL1 NEGR1 RARRES2 SERPING1 JAM2 MDK EGR3 ST13 UBC CDH11 NXF1 REL TRIB1 RPS7 RPL6 MSC PTGER4 MT2A MLF1 COTL1 KLF5 RPL37 OLFM2 IFITM3

Column: Table2.xlsx-old_subpopulation4a-Unnamed_5
Caption: Click here for additional data file
Genes (291): RPS23 MAFB SFRP1 P4HA2 SEC61B RPS4X PDLIM7 RPL27A FAM3C SERPINE2 TNC ADAMTS6 NME4 ETV6 HMGB3 C1QTNF6 CERCAM TMEM204 INHBA SEMA5A RPS2 DPEP1 FADS1 ARF4 AKAP13 SERTAD4 RPLP0 HAPLN3 F2R RPL4 HMGN1 EXTL2 COL6A3 TMEM45A MICAL2 DESI2 RPL9 PGRMC1 MARCKSL1 PTK7 RPL28 MFSD11 KLK4 KCNMB4 GCC2 SNAI2 RPL5 HES4 COL6A2 VGLL4 GRAMD1A MMP11 SPARCL1 H3-3A RNF24 MEF2C RHOJ SPATS2L DKK3 ISG15 GPM6B ABHD3 RPL18A MME LRIG1 CACNA2D1 TIMP1 PTN TSPAN5 CADM1 RPS3A PDE4D SPARC SLC35B3 CALD1 BHLHE41 MGLL ITM2C TGFB3 ASPN UBE2E1 PLPP5 MMP23B NUAK1 PDE1A EDIL3 FAP SUGCT CSRP2 EIF2S3 HOXC6 RPL37A NR2F1 BACH2 ACTN1 RPS24 RPL36A CHPF TGFB1 BGN SDC1 SSPN POSTN RPL10A SLC38A5 EEF2 RPL27 OLFM2 ADAM12 SLC17A9 LGALS1 GRAMD2B KIAA0040 LOXL1 HTRA1 ATP1B1 ZBTB20 TCEAL8 EMP2 TP53I13 CPXM1 PTGER3 RPL13A MARCKS COL7A1 SGIP1 PRDM1 COL1A2 RPS3 SMOX ODF2L LBH COL5A2 NOX4 PPP1R14A FNDC1 PTMA ARHGAP15 RPS7 S100A16 PDE4B NREP ROBO2 TCF4 NRP2 MEIS2 CALU COL11A1 TRPS1 ANGPTL2 KDELR3 THUMPD2 NKD2 PHETA2 LOXL2 FIBIN IP6K2 ID1 RPL13 MT1F SPHK1 ADAMTS9 COL5A1 PALLD BEND6 COL16A1 TSHZ3 RPS27A EDNRA TMEM119 DKK2 RPL22 DNAJB4 PGM2L1 F2RL2 LMO7 PRICKLE1 RFTN2 RPS12 FKBP10 CCN4 SOX4 TSC22D1 RPL6 MRPS6 PRXL2A LUZP1 NICOL1 CLMP OSTC TCERG1 RAB31 PPP1CC CDH11 ELN PRRX1 RUNX1T1 RPL3 TSPAN2 RAB2A SMCO4 APCDD1 TSPAN13 GPC1 GASK1B COL1A1 PYCR1 LIMS1 ADAMTS12 PTMS MFAP2 SH3PXD2A H1-0 LTBP2 MXRA5 VCAM1 LIMCH1 RPS15A MDFI PLXDC1 EMID1 CREB3L1 RPL15 RPS28 RPL7 COL3A1 AK5 TAF9B WWTR1 EEF1A1 MMP16 PTGDS ARL5A B3GNT9 COL6A1 LRRC17 GLT8D2 TTC3 THSD4 RPL34 TPM2 COMP DGKZ LUM ADAMTS2 BEX4 IL32 TNN RCN3 TAGLN IGF1 CSGALNACT2 COL15A1 THY1 FRMD6 PPIC CFHR1 FN1 PLP1 RASL11B DIO2 RPS29 CHN1 PMEPA1 FZD1 CNKSR3 PRSS23 RERG LRRN3 AOPEP PLAT CLEC11A UNC5B RPL26 EGR2 RPS6 RPL31 NPM1 CHCHD10 PPIG CXCR4 UBE2J1 COL27A1 TFAP2A RAI14 TENM3 MDK LRRC15 NHERF2 COPZ2 EIF3E

Column: Table2.xlsx-old_subpopulation4b-Unnamed_5
Caption: Click here for additional data file
Genes (142): PCSK1N RAI14 RPL31 HMGN2 COX6C PGF TANC1 RASL11B PODNL1 DIRAS3 HSPA1A RUNX1T1 ENHO RPL12 MT1F PTGDS THY1 DPT MEIS2 MARCKS HLA-B TMEM176A LIPA PPP1R14A SMAD1 HMGB1 TPM2 MXRA5 RPS3A MT1E PTH1R QTMAN ID1 EDIL3 B2M CALM2 WWTR1 FIBIN TXNIP TNN EID1 LMO7 MRPS6 POSTN TMEM176B PRXL2A COL1A2 BHLHE41 COCH TSPAN5 CHN1 COL15A1 VCAM1 MEOX2 TSC22D1 MKX TSHZ3 FGF13 IGFBP7 GCC2 PTGER3 BEX5 GPC3 HOOK2 PCOLCE PREX2 PTK7 LOXL1 PDE1A PRSS23 SFRP1 RNASET2 MAGED1 DKK2 MEF2C ITM2B PLPP5 COL3A1 RPL7 BEX4 GGT5 BST2 CCN1 HLA-A LUM JUN FOS TRPS1 CRABP1 ABCA8 CARD16 SRSF7 SPARCL1 SELENOP TNC BCHE DKK3 ARHGAP15 FZD1 LRRC17 ASPN ABCA10 COL11A1 INHBA RSPO4 ABCA6 TNMD IGF1 ISYNA1 LAPTM4A COL1A1 JAM2 ZNF22 NICOL1 RFTN2 EDNRA SRPX RHOJ RERG TNFSF10 MDK ADAMTS6 GLT8D2 F2R PTN GPM6B TCF4 HSPA2 AOPEP PRDM5 DIO2 SPRY1 SRSF5 EDNRB ITM2C HLA-C PLEKHH2 EMID1 OGN CDO1 RPS27A EMP2
